Paper: PMC3472771
Gene lists read by software from the paper's tables and supplementary files (Rummagene). Names were converted to human gene symbols, whatever the organism studied; row order is not kept.

Column: ijms-13-11705.nxml--Metastatic_suppressor_genes
Caption: that have been identified in the context of ovarian cancer metastasis are summarized in **Table 1**  Summary of ovarian cancer related metastatic suppressor genes and proposed mechanismsNm23KISS1 (kisspeptins)KISS1RKAI1E-cadherinOGR1BRMS1MKK4
Genes (5): GPR68 CD82 KISS1R MAP2K4 BRMS1
